Paper: PMC10994244 (part 1 of 6)
Gene lists read by software from the paper's tables and supplementary files (Rummagene). Names were converted to human gene symbols, whatever the organism studied; row order is not kept.

Column: MOL2-18-866-s003.pdf-16-STAT1
Genes (12): IFI6, IFIT1, IFIT2, IFIT3, IFITM1, IFITM2, IFITM3, ISG15, MX1, OAS1, OAS2, OAS3

Column: MOL2-18-866-s001.xlsx-H2452-Symbol
Genes (2252): A2M, ABAT, ABCA5, ABCA7, ABCG1, ABHD4, ABHD6, ABI3BP, ABLIM1, ABLIM2, ABLIM3, ACAA1, ACACA, ACAD11, ACAT2, ACBD3, ACKR3, ACKR4, ACOX1, ACSS1, ACTL6A, ADAM19, ADAM33, ADAMTS14, ADAMTS15, ADAMTS6, ADAMTSL4, ADAMTSL5, ADAP1, ADARB1, ADCY3, ADGRB2, ADGRG6, ADIRF, ADM, ADM2, ADORA1, ADORA2B, ADTRP, AGFG2, AGT, AHCYL2, AHNAK2, AJAP1, AK4, AKAP12, AKNA, AKR1B1, AKR1B10, AKR1C1, AKR1C2, AKR1C3, ALDH1A2, ALDH1A3, ALDH2, ALG10, ALYREF, AMPD3, AMPH, ANGPTL2, ANGPTL4, ANGPTL7, ANK2, ANKEF1, ANKRD1, ANKRD24, ANKRD44, ANLN, ANO8, ANOS1, ANP32E, ANXA6, AP1S3, APBA2, APBB1IP, APCDD1L, APLP2, APMAP, APOBEC3B, APOE, APOL1, APOL2, APP, AR, ARAP3, ARFGEF3, ARHGAP11A, ARHGAP11B, ARHGAP18, ARHGAP19, ARHGAP26, ARHGAP28, ARHGAP33, ARHGDIB, ARHGEF19, ARHGEF39, ARHGEF5, ARL4A, ARL4D, ARL6IP1, ARL6IP5, ARL6IP6, ARL8A, ARMCX2, ARMCX3, ARNT2, ARRB2, ARRDC4, ARSA, ARSG, ARSI, ARSK, ASAH1, ASF1B, ASIC1, ASNS, ASPM, ASPNAT, ASS1, ATAD2, ATAD3A, ATAD3B, ATAD5, ATG2A, ATOH8, ATOSA, ATOSB, ATP5MC1, ATP6AP1, ATP6AP2, ATP6V0A1, ATP6V0D2, ATP6V0E1, ATP6V1A, ATP7B, ATP8B3, ATP9A, ATRN, AURKA, AURKB, AXL, B3GAT3, B3GNT2, B3GNT5, B4GALT1, B4GALT7, B4GAT1, BACH1, BAHCC1, BAMBI, BARD1, BBS4, BBS5, BBS9, BCAR1, BCAS3, BCAS4, BCL2L1, BCL2L11, BCL2L12, BDH1, BFSP1, BHLHE41, BICDL1, BIRC3, BIRC5, BLM, BLVRB, BMAL2, BMPER, BNIP3L, BOLA1, BORA, BRCA1, BRCA2, BRD8, BRI3BP, BRIP1, BRSK2, BSG, BST2, BTBD19, BTBD9, BTG1, BTG3, BUB1, BUB1B, BUB1B-PAK6, BUD13, BZW2, C1QL1, C1QTNF1, C1R, C1RL, C1S, C2, C2CD5, C2orf92, C3, C4A, C4B, C5, C9, CA12, CABLES2, CACHD1, CACNB1, CACYBP, CADM1, CADM3, CALB2, CALCOCO1, CALU, CAMK1, CAMK1D, CAMK4, CAMKK1, CARD11, CARD6, CASP10, CASP4, CAT, CAVIN3, CBLN3, CBR3, CBX2, CBX3, CBX5, CCBE1, CCDC136, CCDC138, CCDC14, CCDC15, CCDC150, CCDC194, CCDC34, CCDC40, CCDC71L, CCDC74A, CCDC77, CCDC78, CCDC80, CCDC88A, CCHCR1, CCL28, CCN2, CCN5, CCNA2, CCNB1, CCNB2, CCND1, CCNE1, CCNE2, CCNF, CCNG2, CCP110, CCPG1, CCT2, CD14, CD163L1, CD55, CD58, CD59, CD81, CD99, CD99L2, CDC20, CDC25A, CDC25B, CDC25C, CDC37L1, CDC42EP5, CDC45, CDC6, CDC7, CDCA2, CDCA3, CDCA5, CDCA7, CDCA7L, CDCA8, CDH13, CDH24, CDK1, CDK14, CDK18, CDK2, CDK6, CDKN1B, CDKN2C, CDKN2D, CDKN3, CDON, CDT1, CEACAM19, CELF6, CELSR2, CEMIP, CENPA, CENPE, CENPF, CENPH, CENPI, CENPK, CENPM, CENPN, CENPO, CENPQ, CENPU, CENPV, CENPW, CEP128, CEP131, CEP135, CEP152, CEP295NL, CEP55, CEP70, CEP76, CEP78, CEP85, CEP97, CERS4, CERT1, CES2, CFAP263, CFAP44, CFAP70, CFB, CGAS, CGNL1, CHAC1, CHAF1A, CHAF1B, CHCHD4, CHEK1, CHMP2B, CHPF, CHRDL2, CHRNE, CHST15, CHTF18, CIAO2A, CIMAP1B, CIP2A, CIT, CKAP2, CKAP2L, CKLF, CKLF-CMTM1, CKS1B, CKS2, CLCF1, CLCN3, CLCN7, CLDN1, CLIC2, CLIP1, CLIP3, CLMP, CLN5, CLN8, CLSPN, CLU, CMKLR2, CNN2, CNOT6L, CNPPD1, CNRIP1, CNTLN, CNTRL, COA1, COASY, COL18A1, COL1A1, COL1A2, COL22A1, COL3A1, COL4A6, COL5A3, COL6A1, COL6A2, COL7A1, COL8A2, COLEC12, COMMD4, COMT, COPZ2, COQ2, CORO2B, CPA4, CPAP, CPE, CPEB1, CPEB4, CPQ, CRABP2, CRACR2B, CREBRF, CREG1, CRELD1, CRIM1, CRY1, CRY2, CRYAB, CRYBG1, CRYM, CSE1L, CSF2RA, CSPG4, CST3, CTBS, CTDSPL2, CTIF, CTPS1, CTSA, CTSB, CTSC, CTSD, CTSF, CTSK, CTSL, CTSO, CUBN, CXCL16, CXCL2, CXCL8, CYB561D1, CYB5R1, CYB5R3, CYB5R5, CYBRD1, CYP1B1, CYP2R1, CYP2U1, CYP4F3, CYP4V2, CYRIA, DAB2, DARS2, DBF4, DBF4B, DBI, DCAKD, DCBLD2, DCHS2, DCK, DCLRE1A, DCLRE1B, DCPS, DCTN1, DDB2, DDIAS, DDIT3, DDIT4, DDR2, DDX11, DDX39A, DDX60L, DEF8, DEK, DENND11, DENND1B, DENND2B, DENND4B, DEPDC1, DEPDC1B, DERA, DESI1, DGKG, DHDDS, DHFR, DHPS, DHRS3, DIAPH3, DIO2, DIP2C, DISC1, DISP1, DISP2, DIXDC1, DKC1, DKK3, DLG1, DLGAP4, DLGAP5, DLL1, DLX1, DNA2, DNAAF1, DNAAF19, DNAH11, DNAH14, DNAH5, DNAI4, DNAJB5, DNAJB9, DNAJC18, DNAJC6, DNASE1L1, DNASE2, DNM1, DNMT1, DNMT3B, DOCK6, DOCK7, DOT1L, DPH6, DPP4, DPP7, DPYSL3, DRAM1, DSEL, DSG2, DSN1, DSP, DTL, DTNA, DTYMK, DUS1L, DUS2, DUS3L, DUSP1, DUSP10, DUSP14, DUSP15, DUSP5, DUSP6, DUT, DYNC1I1, DYNC2H1, DYNC2I1, DYNC2I2, DYNLT3, DYRK1B, DYSF, DZIP1L, E2F1, E2F2, E2F7, E2F8, EBP, ECM2, ECSIT, ECT2, EDEM2, EEF1A2, EEF1AKMT2, EEIG2, EFEMP1, EFEMP2, EFNB1, EFR3B, EGFL7, EGLN3, EID3, EIF2AK3, EIF4E3, EIF4EBP3, ELFN1, ELK3, ELL2, ELL3, ELOVL2, ELOVL6, ELOVL7, EMC9, EME1, EMP2, ENDOD1, ENG, ENKD1, ENOSF1, EPAS1, EPB41L5, EPDR1, EPG5, EPGN, EPHB2, EPHB4, EPOR, EPS8, ERBB2, ERCC6L, ERI1, ERN1, ERO1A, ERP44, ERRFI1, ERV3-1, ERVFRD-1, ESCO2, ESPL1, ESRP2, ETAA1, ETHE1, ETS2, ETV5, EVI2B, EXO1, EXOC6, EXOC6B, EXOSC2, EXOSC8, EXOSC9, EXPH5, EXT2, EZH2, F2R, F2RL1, F2RL2, FABP5, FADS1, FADS2, FAIM2, FAM107B, FAM110A, FAM110C, FAM111A, FAM111B, FAM120C, FAM124A, FAM13B, FAM171B, FAM174A, FAM174B, FAM187A, FAM20C, FAM216A, FAM219A, FAM219B, FAM228B, FAM234A, FAM47E-STBD1, FANCA, FANCB, FANCC, FANCD2, FANCD2OS, FANCE, FANCG, FANCI, FAT4, FBL, FBLIM1, FBLN5, FBLN7, FBN2, FBXL2, FBXO10, FBXO17, FBXO2, FBXO27, FBXO32, FBXO45, FBXO5, FBXO6, FBXW10B, FCAR, FCGRT, FEN1, FGF14, FGGY, FHL3, FICD, FIG4, FIGN, FIGNL1, FKBP5, FKBP9, FLOT1, FLYWCH1, FMN1, FMNL1, FMO4, FN1, FNIP2, FOLR3, FOXL2NB, FOXM1, FOXP1, FOXRED1, FRAS1, FSBP, FUBP1, FUCA1, FUS, FXYD5, FYCO1, FZD2, FZD7, G0S2, G2E3, GAA, GAB2, GABARAPL1, GABRE, GAD1, GADD45A, GADD45B, GAL, GALNS, GALNT11, GALNT18, GALNT6, GAS2L3, GAS6, GATA2, GBA1, GBP1, GCNT3, GDF15, GDF5, GDF6, GDNF, GDPD5, GEM, GEN1, GFAP, GFOD1, GFPT1, GINM1, GINS1, GINS2, GINS3, GINS4, GJA1, GJC1, GK5, GLB1, GLG1, GLI2, GLI3, GLIPR2, GLMN, GLMP, GLRX, GM2A, GMNN, GMPS, GNB3, GNG4, GNPNAT1, GNPTAB, GNPTG, GNS, GOLGA8A, GOLGA8B, GOLM1, GPD1L, GPNMB, GPR137B, GPR161, GPR39, GPRC5A, GPRC5B, GPRC5C, GPSM2, GPX3, GRAMD2B, GREB1, GREM1, GRINA, GRK3, GRK6, GRN, GSDME, GSN, GSTM4, GTSE1, GUCY1A2, GXYLT2, GYS1, H1-0, H1-10, H1-2, H1-3, H1-4, H1-5, H2AC11, H2AC12, H2AC13, H2AC14, H2AC15, H2AC16, H2AC17, H2AC20, H2AC21, H2AC4, H2AC7, H2AC8, H2AX, H2AZ1, H2AZ2, H2BC11, H2BC12, H2BC13, H2BC14, H2BC15, H2BC17, H2BC18, H2BC21, H2BC3, H2BC5, H2BC9, H3-3B, H3C1, H3C10, H3C11, H3C12, H3C13, H3C2, H3C3, H3C4, H3C6, H3C7, H3C8, H4C1, H4C13, H4C2, H4C3, H4C4, H4C5, H4C8, HADH, HASPIN, HAUS1, HAUS4, HAUS5, HAUS8, HCFC1R1, HCN2, HDGF, HDHD3, HEATR5A, HECTD2, HECW2, HELLS, HELZ2, HERC6, HERPUD1, HEXA, HEXB, HFE, HIF1A, HIP1, HIRIP3, HJURP, HK2, HKDC1, HLA-A, HLA-B, HLA-C, HLA-E, HLA-F, HLA-G, HMBS, HMGA1, HMGA2, HMGB1, HMGB2, HMGN2, HMGN3, HMMR, HMOX1, HNRNPA1, HNRNPA2B1, HNRNPA3, HNRNPD, HNRNPDL, HNRNPH1, HNRNPM, HNRNPR, HNRNPUL1, HPF1, HPS5, HR, HRH2, HRK, HS3ST2, HS3ST3A1, HSD17B14, HSF4, HSPA5, HTR1D, HTRA1, HYLS1, ICA1, ICAM1, ICAM5, ICOSLG, ID1, ID2, ID3, IDH1, IDS, IDUA, IER2, IER3, IER5L, IFFO2, IFI35, IFIH1, IFIT2, IFIT3, IFITM10, IFITM3, IFNGR1, IFRD1, IFT27, IGF1R, IGF2R, IGFBP3, IGFBP4, IGFBP6, IGFBP7, IGIP, IL16, IL1A, IL1B, IL1R1, IL20RB, IL32, IL36B, IL36RN, ILF2, ILF3, ILKAP, IMPA2, INAFM2, INCENP, INHBA, INHBB, INKA2, INPP4B, INPP5K, INSIG1, IPO13, IQGAP2, IQGAP3, IQSEC2, IRF2BPL, IRF8, ITFG1, ITFG2, ITGA11, ITGA2, ITGA3, ITGA7, ITGAE, ITGAX, ITGB3, ITGB4, ITGB5, ITGB8, ITGBL1, ITM2B, ITPKC, ITPR1, IVNS1ABP, JCAD, JMY, KANK1, KANK2, KAT2A, KCNAB3, KCND3, KCNG1, KCNIP3, KCNK15, KCNK5, KCNMA1, KCNQ5, KCP, KCTD11, KCTD16, KCTD19, KCTD3, KCTD4, KDELR3, KDM7A, KHDRBS1, KIAA0319L, KIAA0513, KIAA1217, KIAA1958, KIF11, KIF14, KIF15, KIF16B, KIF18A, KIF18B, KIF1A, KIF20A, KIF20B, KIF22, KIF23, KIF24, KIF26B, KIF2C, KIF4A, KIF7, KIFC1, KITLG, KIZ, KLF10, KLF12, KLF7, KLHL17, KLHL23, KNDC1, KNL1, KNSTRN, KNTC1, KPNA2, KRT15, KYAT1, L1CAM, LACC1, LAMA1, LAMB3, LAMC2, LAMP1, LAMP2, LAPTM4B, LARP6, LBP, LBR, LCORL, LCP1, LDAF1, LDLRAP1, LDOC1, LFNG, LGALS3, LGALS3BP, LGMN, LHFPL4, LHFPL6, LHPP, LHX2, LIF, LIG1, LIMK2, LIN9, LIPA, LMBRD1, LMBRD2, LMF1, LMLN, LMNB1, LMNB2, LNP1, LOXL2, LOXL4, LPAR1, LPCAT1, LRATD2, LRFN3, LRG1, LRIG1, LRP1, LRP10, LRP5, LRP8, LRPAP1, LRR1, LRRC3, LRRC32, LRRC37A3, LRRC40, LRRC45, LRRCC1, LRRN2, LRRN4CL, LSM2, LSM5, LSM6, LTBR, LTC4S, LTO1, LY96, LYAR, LYPD1, LZTS3, MACO1, MAD2L1, MAF, MAFF, MAGEF1, MAGI3, MAGOHB, MAGT1, MAMDC2, MAMLD1, MAN1A1, MAN1B1, MAN1C1, MAN2B1, MAN2B2, MANBA, MAP1A, MAP1B, MAP1LC3A, MAP1LC3B, MAP2, MAP3K7CL, MAP3K8, MAPK8IP2, MAPK8IP3, MAPRE2, MARCHF2, MARCKSL1, MARVELD2, MAST3, MASTL, MATCAP2, MATK, MAZ, MBD3, MCAM, MCC, MCM10, MCM2, MCM3, MCM4, MCM5, MCM6, MCM7, MCM8, MCMBP, MCOLN1, MCTP2, MDC1, MDFIC, ME3, MEGF6, MEIS3, MELK, MELTF, METAP1, METTL4, MFHAS1, MFSD6, MGAT1, MGAT5B, MGLL, MGME1, MICAL2, MIMS2, MINDY2, MIS18A, MIS18BP1, MITF, MKI67, MLKL, MLPH, MMP14, MMP3, MMS22L, MN1, MNMIP1, MNS1, MOAP1, MOCOS, MORC1, MORC4, MOXD1, MPHOSPH9, MPI, MR1, MRC2, MRGPRF, MROH8, MRPL11, MRPL16, MRPL23, MRPL48, MRPL53, MRPS7, MSH2, MSH5, MSRB2, MT-CO1, MT-CO3, MT-CYB, MT-ND1, MT1X, MTBP, MTFP1, MTFR2, MTURN, MTUS1, MUC1, MUTYH, MXD4, MXRA7, MYBL1, MYBL2, MYD88, MYEF2, MYH11, MYLIP, MYLK2, MYO19, MYO6, MYOF, MYORG, MZT1, MZT2A, N4BP2, NAA16, NAALADL2, NABP1, NABP2, NAGK, NAGLU, NAGPA, NAP1L2, NAPRT, NASP, NAT14, NATD1, NAV2, NCAPD2, NCAPD3, NCAPG, NCAPG2, NCAPH, NCAPH2, NCDN, NCK1, NCSTN, NDC1, NDC80, NDE1, NDN, NDRG1, NDST1, NEDD1, NEIL3, NEK2, NEK4, NEMP1, NEMP2, NEO1, NET1, NETO2, NEURL1B, NEURL3, NFASC, NFE2L1, NFIA, NFKBIA, NGEF, NGFR, NID2, NINL, NIPAL3, NISCH, NLRP1, NMB, NNMT, NOCT, NOL3, NOMO1, NOMO2, NOMO3, NOTCH3, NPB, NPC1, NPC2, NPPB, NPR3, NPTXR, NQO1, NR0B1, NR2F1, NR3C2, NRAS, NRBP2, NRCAM, NRM, NRXN3, NSD1, NSD2, NT5C, NT5DC2, NT5DC3, NT5DC4, NTHL1, NTN4, NTNG2, NUAK2, NUCB1, NUCKS1, NUDT1, NUDT15, NUDT18, NUDT21, NUF2, NUP107, NUP155, NUP160, NUP210, NUP35, NUP37, NUP54, NUP62, NUP85, NUPR1, NUSAP1, NYAP1, OGDHL, OGG1, OIP5, OLFM1, OPHN1, OPTN, ORAI3, ORC1, ORC6, ORMDL3, OS9, OSBP2, OSGIN2, OSMR, OSTF1, OSTM1, OXCT1, P2RX6, P2RX7, P4HA1, P4HA2, P4HB, PABIR2, PABIR3, PACSIN3, PADI1, PAFAH2, PAGR1, PAICS, PAK1, PAM, PANK1, PAPPA, PAPPA2, PAPSS2, PAQR4, PAQR5, PAQR8, PARP2, PARP9, PARPBP, PARVA, PASK, PATL2, PATZ1, PAX6, PAXX, PBK, PBX1, PBXIP1, PCBP3, PCDH1, PCDHA1, PCDHA10, PCDHA11, PCDHA12, PCDHA13, PCDHA2, PCDHA3, PCDHA4, PCDHA5, PCDHA6, PCDHA7, PCDHA8, PCDHA9, PCDHAC1, PCDHAC2, PCDHB13, PCDHB14, PCDHGA1, PCDHGA10, PCDHGA11, PCDHGA12, PCDHGA2, PCDHGA3, PCDHGA4, PCDHGA5, PCDHGA6, PCDHGA7, PCDHGA8, PCDHGA9, PCDHGB1, PCDHGB2, PCDHGB3, PCDHGB4, PCDHGB5, PCDHGB6, PCDHGB7, PCDHGC4, PCDHGC5, PCGF6, PCIF1, PCK2, PCLAF, PCLO, PCNA, PCSK9, PCYOX1, PDCD1LG2, PDE2A, PDE6D, PDGFC, PDIA3, PDIK1L, PDLIM2, PDLIM4, PDPN, PDS5B, PDSS1, PDXP, PDZK1IP1, PEAK1, PEDS1, PER1, PERP, PFAS, PFKFB2, PFKFB3, PGAM2, PGAP6, PGBD2, PGPEP1, PHETA1, PHEX, PHF19, PHF5A, PIDD1, PIF1, PIGH, PIGS, PIGZ, PIK3IP1, PIK3R2, PIK3R3, PIMREG, PIP4K2C, PIP5K1C, PIR, PJA1, PKD1L2, PKD2L2, PKDCC, PKMYT1, PKN3, PKP2, PLA2G12A, PLA2G15, PLA2G4C, PLAT, PLAU, PLBD2, PLCD1, PLCD3, PLCG2, PLCXD1, PLCXD3, PLD3, PLD4, PLEKHA5, PLEKHA7, PLEKHG2, PLEKHM1, PLEKHM3, PLEKHO2, PLK1, PLK4, PLOD1, PLOD2, PLOD3, PLP2, PLPPR2, PLTP, PLXDC2, PLXNA3, PLXND1, PM20D2, PMAIP1, PMCH, PMEL, PMP22, PNCK, PNLIPRP3, PNP, PNPLA7, PNRC1, POC1A, POGLUT3, POLA1, POLA2, POLD1, POLD3, POLE, POLE2, POLQ, POLR3GL, PON2, POPDC1, POSTN, PPAT, PPDPF, PPIF, PPIL1, PPM1H, PPM1K, PPP1CC, PPP1R12B, PPP1R26, PPP1R3B, PPP1R3C, PPP2R3B, PPP2R5B, PRAF2, PRC1, PRCP, PRDM5, PREPL, PRIM1, PRIM2, PRIMPOL, PRKAB2, PRKCE, PRKCZ, PRMT3, PRMT6, PRNP, PROS1, PRPF38A, PRPS2, PRR11, PRR13, PRR3, PRRG4, PRTG, PRUNE2, PSAP, PSAT1, PSEN1, PSG11, PSG2, PSG4, PSG9, PSIP1, PSMC3IP, PSMG4, PSRC1, PTBP2, PTCH1, PTGIR, PTK2B, PTK6, PTMA, PTPRB, PTPRE, PTPRF, PTPRH, PTPRS, PTTG1, PTX3, PVR, PXMP2, PYCARD, PYGL, PYGO1, QPRT, QSER1, QSOX1, QTMAN, RAB11FIP5, RAB17, RAB30, RAB6B, RABAC1, RABGAP1L, RACGAP1, RAD18, RAD21, RAD51, RAD51AP1, RAD51C, RAD51D, RAD54B, RAD54L, RALGAPA2, RALGPS2, RAMP1, RANBP1, RAPGEFL1, RASEF, RBKS, RBL1, RBM14, RBM15, RBM24, RBM43, RBMX, RBPMS2, RCAN1, RCC1, RCCD1, RDH10, RDH12, RDH13, RECK, RECQL4, REEP4, REEP6, RETREG1, RETSAT, REXO5, RFC2, RFC3, RFC4, RFLNA, RFLNB, RFWD3, RFX3, RFXAP, RGS11, RGS12, RHBDD2, RHNO1, RHOQ, RIF1, RILP, RIMS4, RMI1, RNASEH2A, RNASEH2B, RND3, RNF13, RNF138, RNF14, RNF141, RNF144A, RNF150, RNF185, RNF187, RNF26, RNF41, RNFT2, ROGDI, RORA, RPA3, RPN2, RPS4Y1, RPS6KA1, RPS6KA2, RPS7, RRAGD, RRAS, RRM1, RRM2, RSPH3, RSU1, RTEL1, RTL5, RTL8C, RTTN, RUMY2, RUVBL2, S100A11, S100A3, SAA1, SAA2, SAC3D1, SACK1D, SACS, SAMD1, SAMD11, SAMD12, SAMD9, SAMD9L, SAPCD1, SAPCD2, SARAF, SARS2, SASS6, SAXO6, SCARA3, SCARB1, SCARF2, SCG2, SCLT1, SCML1, SCN1B, SCNN1A, SCO2, SCPEP1, SCYL3, SDC1, SDC3, SDF4, SDSL, SEC11C, SEH1L, SEL1L, SEL1L3, SELENBP1, SELENOI, SELENOM, SELENOW, SELPLG, SEMA3A, SEMA3E, SEMA3F, SEMA4D, SEMA5A, SEMA6B, SEMA7A, SENP1, SERINC4, SERINC5, SERPINB1, SERPINB10, SERPINB2, SERPINE1, SERPINE2, SERPING1, SESN2, SESN3, SEZ6L2, SFMBT1, SFN, SFPQ, SFRP2, SFXN2, SFXN3, SGF29, SGK1, SGO1, SGO2, SGSH, SH2D4A, SH3BGRL, SH3BP1, SH3BP2, SH3BP5, SH3TC2, SHC2, SHCBP1, SHISA4, SHMT1, SHROOM1, SIAE, SIL1, SIN3B, SIPA1L2, SIRPB1, SIVA1, SIX4, SKA1, SKA2, SKA3, SKAP2, SLC10A3, SLC12A7, SLC13A3, SLC16A6, SLC17A5, SLC18A3, SLC22A15, SLC22A23, SLC22A5, SLC23A3, SLC25A10, SLC25A15, SLC25A40, SLC25A45, SLC25A5, SLC25A51, SLC27A4, SLC29A1, SLC2A1, SLC2A11, SLC30A2, SLC30A4, SLC31A1, SLC33A1, SLC34A3, SLC35A1, SLC35C1, SLC35D4, SLC35F2, SLC35F6, SLC35G1, SLC36A1, SLC36A4, SLC37A2, SLC37A3, SLC37A4, SLC38A2, SLC39A11, SLC39A14, SLC3A1, SLC41A3, SLC43A2, SLC44A2, SLC45A4, SLC47A1, SLC49A4, SLC4A3, SLC4A4, SLC4A8, SLC66A3, SLC68A1, SLC6A8, SLC7A5, SLC7A8, SLC8A1, SLC9A7, SLCO4A1, SLF1, SLFN11, SLFN13, SLFN5, SLFNL1, SLIT2, SLPI, SMAD6, SMAD9, SMAGP, SMC1A, SMC2, SMC3, SMC4, SMIM29, SMPD1, SMPDL3A, SMTN, SNAI1, SNAI2, SNRPA, SNRPB, SNRPD1, SNRPG, SNRPN, SNURF, SNX10, SNX29, SNX33, SOCS3, SOD2, SORCS2, SORD, SOX7, SP110, SP4, SPAG4, SPAG5, SPATA13, SPATA20, SPC24, SPC25, SPIN4, SPIRE1, SPOCD1, SPOCK1, SPR, SPRYD3, SPTBN1, SRD5A3, SREBF1, SRFBP1, SRP9, SRPX, SRPX2, SRSF1, SRSF2, SRSF3, SRSF7, SRSF8, SSRP1, SSX2IP, ST3GAL1, ST3GAL4, ST3GAL5, ST3GAL6, ST6GAL1, STARD5, STARD8, STAT1, STAT2, STBD1, STC2, STEAP2, STIL, STIM1, STK17B, STMN1, STMN3, STON2, STOX2, STS, STX11, STX12, STXBP6, SULF2, SULT1A2, SULT1C2, SUMF1, SUPV3L1, SUSD3, SUV39H1, SUV39H2, SVIP, SYNE1, SYNE2, SYNM, SYNPO, SYT11, SYT7, SYTL2, TACC3, TAF1B, TANGO2, TAS1R3, TATDN3, TBC1D16, TBC1D2B, TBC1D3L, TBC1D8B, TBX2, TBXAS1, TCAF2, TCERG1, TCF19, TCF7, TCN2, TCOF1, TCP11L2, TDP1, TELO2, TENM2, TENM3, TENT5B, TESMIN, TEX30, TFAM, TFAP4, TFDP1, TFPI2, TFPT, TGFA, TGFBI, TGIF2, TGM2, TGM5, THAP8, THBD, THBS1, THBS2, THBS3, THNSL2, THOC6, THOP1, THSD4, TIAM1, TICAM2, TICRR, TIFA, TIMELESS, TIMM10, TIMP1, TIMP2, TIMP3, TIPE1, TIPIN, TJP2, TK1, TKT, TLCD2, TLR4, TM4SF1, TM4SF19, TM7SF2, TMA16, TMBIM1, TMCC1, TMCO6, TMEM106C, TMEM107, TMEM140, TMEM150A, TMEM151A, TMEM178B, TMEM198, TMEM201, TMEM217, TMEM233, TMEM255B, TMEM265, TMEM268, TMEM45A, TMEM47, TMEM59, TMEM64, TMEM79, TMEM8B, TMEM97, TMOD2, TMPO, TMX4, TNC, TNFAIP3, TNFRSF11B, TNFRSF19, TNFRSF6B, TNNT1, TNS1, TNS2, TNXB, TOE1, TOMM40, TONSL, TOP2A, TOPBP1, TOR1B, TOX, TP53I11, TP53I3, TP53INP2, TPP1, TPRG1L, TPRKB, TPST2, TPX2, TRA2B, TRADD, TRAF3IP2, TRAIP, TRANK1, TRDMT1, TRERF1, TRIB1, TRIB2, TRIB3, TRIM22, TRIM28, TRIM38, TRIM47, TRIM58, TRIM59, TRIM6, TRIML2, TRIP13, TRMU, TROAP, TRPC4, TRPM4, TSC22D3, TSLIG3A, TSPAN18, TSPAN3, TSPAN9, TSPO, TSPYL2, TTC32, TTC39B, TTC5, TTF2, TTK, TTLL1, TTLL7, TTPAL, TUB, TUBA1A, TUBA1B, TUBB2A, TUBB2B, TUBGCP3, TWIST2, TXNIP, TYMP, TYMS, TYRO3, UBALD2, UBE2C, UBE2S, UBE2T, UBR7, UGT1A1, UGT1A10, UGT1A3, UGT1A4, UGT1A5, UGT1A6, UGT1A7, UGT1A8, UGT1A9, UHRF1, ULK1, UNC13B, UNC5B, UPK3B, UPP1, USP1, USP13, USP28, USP37, UST, VAC14, VAMP2, VANGL1, VCAN, VDR, VEGFA, VEGFC, VEPH1, VGLL3, VIL1, VLDLR, VPS11, VPS18, VPS41, VPS53, VRK1, VSIR, VSTM2L, VTN, WARS1, WDFY1, WDHD1, WDR18, WDR4, WDR45, WDR48, WDR62, WDR76, WDR86, WDR90, WEE1, WFS1, WHRN, WIPI1, WNT3, WNT5A, WNT5B, WRAP53, WRAP73, WSB1, WT1, XRCC2, XTBD1, YEATS4, YPEL2, YPEL5, YWHAG, ZBTB12, ZCCHC2, ZCCHC3, ZDHHC1, ZDHHC11, ZDHHC20, ZDHHC9, ZFAND5, ZFP28, ZFP90, ZFYVE9, ZGRF1, ZHX2, ZKSCAN3, ZMAT1, ZMAT3, ZNF10, ZNF106, ZNF117, ZNF135, ZNF136, ZNF160, ZNF177, ZNF18, ZNF20, ZNF208, ZNF22, ZNF224, ZNF229, ZNF234, ZNF274, ZNF28, ZNF320, ZNF329, ZNF365, ZNF367, ZNF37A, ZNF385D, ZNF419, ZNF426, ZNF429, ZNF432, ZNF433, ZNF44, ZNF441, ZNF442, ZNF443, ZNF449, ZNF468, ZNF469, ZNF470, ZNF507, ZNF511, ZNF519, ZNF528, ZNF529, ZNF530, ZNF532, ZNF556, ZNF559-ZNF177, ZNF563, ZNF568, ZNF577, ZNF585A, ZNF600, ZNF605, ZNF610, ZNF614, ZNF616, ZNF622, ZNF626, ZNF677, ZNF699, ZNF705G, ZNF708, ZNF737, ZNF747, ZNF761, ZNF773, ZNF790, ZNF836, ZNF841, ZNF844, ZNF846, ZNF880, ZNFX1, ZNHIT3, ZSCAN16, ZSCAN18, ZSCAN30, ZWILCH, ZWINT
